Paper: PMC3102668 (part 4 of 7)
Source: Rummagene, which extracts columns of genes from supplementary tables. Genes are given as human symbols even where the study used another organism, and not in the table's order.

Column: pone.0019774.s021.xls-LT3_vs_LT2-up_regulation-pig_Gene_symbol
Caption: All pathways of DE genes were summarized in **Table S9**  Signaling pathways of DE genes. (XLS)  Click here for additional data file
Genes (28): PPP2CA, COX7C, ACADM, RYR1, NR3C1, EGF, PGAM2, MEF2C, CAV1, HSP90AB1, MYL11, ENO3, RPSA, CKM, CDKN1B, MYH7, PFKM, AMPD1, CTSB, CAV2, UGP2, FABP3, TPM2, RAMP1, CA3, RYR3, ACADS, OGT

Column: pone.0019774.s021.xls-LT3_vs_LT2-up_regulation-human_Gene
Caption: All pathways of DE genes were summarized in **Table S9**  Signaling pathways of DE genes. (XLS)  Click here for additional data file
Genes (38): HADH, HSP90AB1, OGT, CAV2, TPM2, NR3C1, MEF2C, COX17, AMPD1, BIRC3, ATP5PO, RPSA, CKM, RAMP1, RYR1, NTN1, MYL11, PGAM2, HERC2, ACADS, COX7C, ENO3, GPD1, PFKM, UGP2, ACADM, FABP3, CAV1, CA3, POLR1D, RYR3, PSMB4, CTSB, AGA, MYH7, EGF, CDKN1B, PPP2CA

Column: pone.0019774.s021.xls-LT3_vs_LT2-down_regulation-pig_Gene_symbol
Caption: All pathways of DE genes were summarized in **Table S9**  Signaling pathways of DE genes. (XLS)  Click here for additional data file
Genes (21): LDHB, SEPHS2, VCAM1, TNC, PSME1, NUDT2, QDPR, RPS20, UCHL1, PGK1, OTC, COL5A1, ATF4, MMP2, MMP14, SREBF1, YWHAZ, CD81, HSPA5, APP, GUSB

Column: pone.0019774.s021.xls-LT3_vs_LT2-down_regulation-human_Gene
Caption: All pathways of DE genes were summarized in **Table S9**  Signaling pathways of DE genes. (XLS)  Click here for additional data file
Genes (30): VCAM1, SEC22B, RPS20, YWHAZ, SREBF1, ACVR1, MMP2, THBS3, SLC25A5, CCNG1, SH3GL3, CHSY1, MMP14, CD81, LDHB, HSP90AA1, NUDT2, PGK1, QDPR, ITGA5, PSME1, GUSB, PSMB5, COL11A1, SEPHS2, ATF4, UCHL1, TNC, APP, HSPA5

Column: pone.0019774.s021.xls-LT4_vs_LT3-up_regulation-pig_Gene_symbol
Caption: All pathways of DE genes were summarized in **Table S9**  Signaling pathways of DE genes. (XLS)  Click here for additional data file
Genes (15): CDH5, CD34, PFKM, EGF, MMP14, CAV1, MAPK12, DCN, SFRP4, CACNG1, CKM, PSME1, AKR1B1, MMP2, ENO3

Column: pone.0019774.s021.xls-LT4_vs_LT3-up_regulation-human_Gene
Caption: All pathways of DE genes were summarized in **Table S9**  Signaling pathways of DE genes. (XLS)  Click here for additional data file
Genes (19): SEMA6C, CDH5, ACTN2, CKM, CACNG1, ENO3, AKR1B1, MMP2, DCN, PSME1, EGF, PFKM, MMP14, FOLR1, SFRP4, CD34, CAV1, COL11A1, THBS3

Column: pone.0019774.s021.xls-LT4_vs_LT3-down_regulation-pig_Gene_symbol
Caption: All pathways of DE genes were summarized in **Table S9**  Signaling pathways of DE genes. (XLS)  Click here for additional data file
Genes (14): LDHB, YWHAZ, CA3, ITGB1, HSP90AB1, NR3C1, MYL11, FABP3, PPP2CA, RPL14, HSP90B1, CYP51A1, PPP1CB, RPSA

Column: pone.0019774.s021.xls-LT4_vs_LT3-down_regulation-human_Gene
Caption: All pathways of DE genes were summarized in **Table S9**  Signaling pathways of DE genes. (XLS)  Click here for additional data file
Genes (24): HSP90AB1, LDHB, NR3C1, CYP51A1, APH1A, ATP5PO, PPP2CA, FABP3, RPSA, PSMC1, STMN1, ITGB1, RPL14, CAB39, MYL11, YWHAZ, PPP1CB, CA3, BUB3, PSMB4, HSP90B1, COX17, ATP5F1B, HDAC2

Column: pone.0019774.s021.xls-LT5_vs_LT4-up_regulation-pig_Gene_symbol
Caption: All pathways of DE genes were summarized in **Table S9**  Signaling pathways of DE genes. (XLS)  Click here for additional data file
Genes (18): AMPD1, MYL11, CKMT2, RYR1, RPS20, PLN, PGAM2, PPP1R3C, CAV2, ACO2, ENO3, ENPEP, SLC2A4, HADHA, CAV1, MAPK12, MYH2, MYH7

Column: pone.0019774.s021.xls-LT5_vs_LT4-up_regulation-human_Gene
Caption: All pathways of DE genes were summarized in **Table S9**  Signaling pathways of DE genes. (XLS)  Click here for additional data file
Genes (28): CAV2, CAV1, ENO3, RPS20, TUBA4A, GPD1, MYH2, AMPD1, RYR1, ITGA2B, MYL11, NOTCH4, MYH7, SLC2A4, PPP1R3C, PGAM2, ATP5F1B, ENPEP, PLN, NDUFB9, SEMA6C, IDH3A, BHLHE41, ACTN2, CKMT2, GOT1, HADHA, ACO2

Column: pone.0019774.s021.xls-LT5_vs_LT4-down_regulation-pig_Gene_symbol
Caption: All pathways of DE genes were summarized in **Table S9**  Signaling pathways of DE genes. (XLS)  Click here for additional data file
Genes (11): CA3, RXRG, COL5A1, MAGED1, CPE, MMP14, GUSB, AKR1B1, DCN, LDHB, MMP2

Column: pone.0019774.s021.xls-LT5_vs_LT4-down_regulation-human_Gene
Caption: All pathways of DE genes were summarized in **Table S9**  Signaling pathways of DE genes. (XLS)  Click here for additional data file
Genes (15): SPRY2, MMP2, RXRG, THBS3, CA3, STMN1, MAGED1, CPE, MMP14, AKR1B1, LDHB, DCN, COL11A1, GUSB, PPA1

Column: pone.0019774.s021.xls-LT6_vs_LT5-up_regulation-pig_Gene_symbol
Caption: All pathways of DE genes were summarized in **Table S9**  Signaling pathways of DE genes. (XLS)  Click here for additional data file
Genes (55): PSMD4, RPLP1, PGK1, PSMB7, PRDX6, UGP2, AHCY, GLUL, SUCLG1, ADSL, CACNG1, TFAM, DAD1, ANGPTL4, NME2, GPX1, TPM3, PSMC5, MAPK12, CKMT2, TPM2, ACO2, PPP1CB, FABP3, THBS1, COX7C, PSMA4, ARAF, JAK1, SERPINE1, FMO1, TNC, SOD2, SLC2A4, PDXK, LDHB, RPS29, CKM, UCHL1, RPSA, CFL2, PFKM, PGAM2, HSPA1A, RPS20, ACADL, ECH1, ATF4, MYH7, ATP5F1A, HADHA, ACADM, ENO3, PLA2G7, GADD45A

Column: pone.0019774.s021.xls-LT6_vs_LT5-up_regulation-human_Gene
Caption: All pathways of DE genes were summarized in **Table S9**  Signaling pathways of DE genes. (XLS)  Click here for additional data file
Genes (81): ATP1A2, ARPC5L, ACACB, ETS2, TPM3, MYH7, GLUL, ACADL, PRDX6, NDUFB6, SOD2, PDXK, COX7C, DDIT4, TNC, CACNG1, PSMD4, TUBA4A, PGAM2, ATP5F1B, LYPLA1, PPP3CC, SERPINE1, UGP2, PSMA4, PFKM, PPA1, ECH1, CCNG1, SHMT2, PGK1, HSPA6, CCDC6, ADSL, ARG2, ACADM, THBS1, CKM, ENO3, FMO1, PSMB7, ATP5F1A, UCHL1, ACTN2, ANGPTL4, CFL2, CA14, ATP5PO, GADD45A, HADHA, LDHB, PSMB5, ATF4, GOT1, MTA3, GPX1, PSMC5, NME1-NME2, AHCY, FABP3, COQ5, PLA2G7, NDUFS2, SLC2A4, CKMT2, CFB, GADD45G, PPP1CB, RPSA, IDH3A, SUCLG1, NDUFB9, NDUFV2, VPS37A, DAD1, TGM2, JAK1, ACO2, RPS20, TPM2, ARAF

Column: pone.0019774.s021.xls-LT6_vs_LT5-down_regulation-pig_Gene_symbol
Caption: All pathways of DE genes were summarized in **Table S9**  Signaling pathways of DE genes. (XLS)  Click here for additional data file
Genes (88): CLTC, SCARB1, RAMP1, CD9, APPL1, MAP3K7, SFRP4, CAV1, STAT2, OXCT1, SMAD4, CAV2, ENPEP, CA3, CD81, CXCL12, CDK4, MMP14, ATP6V1A, RYR1, DDOST, FST, ADAM10, HSPA5, RDX, CD47, APP, SMAD1, GPI, SLC25A6, VCAM1, SERPING1, ST6GALNAC2, CRK, LRRK2, TYK2, PRKAG3, CALCRL, DNMT1, TGFB1, CD34, HMOX1, JUP, ITGB3, GUSB, MAGED1, KIT, APOE, SGMS1, CCL4, MYH2, RYR3, RELA, VCL, MEF2C, OGT, EFNA1, CPE, B3GNT5, MMP2, MYL11, MSN, NR3C1, ATP1A1, CDH5, FH, DCN, YWHAZ, GUCY1B1, AMPD1, HIF1A, HMGB1, GANAB, IL13RA1, SDHD, CACNA2D1, CYP39A1, EGF, ITGB1, HYAL2, ABCG2, ATP2A2, LNPEP, ATP1B4, TFRC, RXRG, PPP3CA, COL5A1

Column: pone.0019774.s021.xls-LT6_vs_LT5-down_regulation-human_Gene
Caption: All pathways of DE genes were summarized in **Table S9**  Signaling pathways of DE genes. (XLS)  Click here for additional data file
Genes (157): ENPEP, CLDN5, BUB3, OGT, THBS3, SH3GLB2, STMN1, DNMT1, GUCY1B1, ITGB1, HSP90AA1, SLC25A6, CYP39A1, GANAB, VEGFD, OXCT1, E2F1, MEF2C, ST6GALNAC4, FST, KIT, JAG1, SMAD1, PPP3CA, CA3, CALCRL, HADH, HERC2, CPE, PI4KA, CDK4, RPS6KA5, STX16, APP, BIRC3, VDAC3, SPRY2, GNAS, JUP, CD47, CAV1, ATP1A1, ACVR1, SEMA6C, MAP3K7, CD34, HDAC2, YWHAZ, CDH5, NTN1, CD9, SEMA6D, LRRK2, RYR3, ORC4, DCN, CD81, CAV2, ITGB3, EP300, L2HGDH, GUSB, HMGB1, CFH, SGMS1, APPL1, TGFB1, MMP2, ARHGEF11, GCNT1, RAB22A, NEO1, PMM1, EFNA1, RDX, RUNX1T1, CHST15, ATP2A2, TJP1, MAGI3, HSPA5, NPR1, HERC1, CHST14, VCL, PLCE1, COL11A1, MYH2, IL13RA1, AMPD1, TYK2, NCSTN, FGD1, MMP14, MCM3, NOTCH2, M6PR, RAMP1, MCM4, LNPEP, RXRG, GPI, AGA, CXCL12, NDST2, NR3C1, ITGA6, SEMA4D, APOE, RYR1, FUCA2, PLCB4, HYAL2, CLTC, POLG, SRC, SFRP4, BMPR1A, CUL7, CYBA, SDHD, VCAM1, SPTLC1, SMAD4, CHSY1, MAN1A1, B3GNT5, SERPING1, SCARB1, EGF, MYL11, LYN, SGPP1, TOP3B, TFRC, RELA, DDOST, PRKAG3, EHMT2, CKS1B, STAT2, GPD1, ADAM10, ATP1B4, ABCG2, CRK, MSN, HMOX1, CASK, ATP6V1A, MAGED1, FZD6, GLO1, HIF1A, SOX17, ANAPC7, CACNA2D1

Column: pone.0019774.s021.xls-LT7_vs_LT6-up_regulation-pig_Gene_symbol
Caption: All pathways of DE genes were summarized in **Table S9**  Signaling pathways of DE genes. (XLS)  Click here for additional data file
Genes (41): RYR1, CAT, ACADS, CXCL10, CAV2, MYH7, AKR1B1, COX7C, DCN, CTSB, FABP3, CKM, AMPD1, ACADM, ADSS1, OXCT1, RAMP1, PGK1, MYL11, RPSA, CA3, FOS, CAV1, PKM, RPLP1, PGAM2, CDH5, ADIPOR2, ARPC1B, EPHX1, IRF7, GPI, ECH1, MCEE, MAPK12, ENO3, PCCB, ACADL, PFKM, TPM2, EGF

Column: pone.0019774.s021.xls-LT7_vs_LT6-up_regulation-human_Gene
Caption: All pathways of DE genes were summarized in **Table S9**  Signaling pathways of DE genes. (XLS)  Click here for additional data file
Genes (57): FOS, AMPD1, CAT, IRF7, AGA, ELOC, ACADS, ARPC1B, DCN, RPSA, ACADM, PKM, BIRC3, COX17, ADIPOR2, CKM, CXCL10, ATP5PO, ECH1, RYR1, GOT1, GLO1, PCCB, GPD1, ADSS1, EGF, OXCT1, TPM2, POLR1D, HLA-DRA, AKR1B1, NTN1, MYL11, FABP3, MYH7, HADH, IRF9, CTSB, RAMP1, WWP1, STMN1, ACADL, CCNG1, PGAM2, CAV2, CA14, RAB13, COX7C, NDUFB6, EPHX1, GPI, CA3, CAV1, PFKM, PGK1, ENO3, CDH5

Column: pone.0019774.s021.xls-LT7_vs_LT6-down_regulation-pig_Gene_symbol
Caption: All pathways of DE genes were summarized in **Table S9**  Signaling pathways of DE genes. (XLS)  Click here for additional data file
Genes (64): MMP2, MAOA, AHCY, ATF4, SLC25A6, UGP2, HSPA1A, GANAB, SEPHS2, PSMC5, MAGED1, RPL14, COL5A1, RPS29, PSMA4, FOXO1, RPS20, VCL, PSMB7, ADSL, ARAF, CD81, CFL2, ATP5F1A, MYH2, DLST, YWHAZ, PPP1R3C, PDXK, FABP3, TNC, VCAM1, LDHB, KEAP1, GPX1, MEF2C, IKBKG, PCK2, ATP6V1H, CAMK2D, ACLY, JAK1, TFAM, HSPA5, CACNG1, HADHA, MAPKAPK5, HPRT1, HSD17B4, PPP2R1A, RPN1, ATP1A1, DAD1, HSP90AB1, SERPINE1, GLUL, GADD45A, UCHL1, PPP2CA, FMO1, THBS1, PPP1CB, QDPR, SOD2

Column: pone.0019774.s021.xls-LT7_vs_LT6-down_regulation-human_Gene
Caption: All pathways of DE genes were summarized in **Table S9**  Signaling pathways of DE genes. (XLS)  Click here for additional data file
Genes (103): SLC25A6, NDUFS2, MYH2, TP53, HSD17B4, PPP2R1A, PSMA4, LYPLA1, IKBKG, PCK2, SERPINE1, PSMB7, SLC25A5, SEC22B, HADHA, GADD45G, HSPA6, PPP1CB, DAD1, AHCY, MAOA, ITGA5, UGP2, PPP1R3C, ETS2, ACACB, CD81, ARG2, ACTN2, NCOR2, MMP2, YWHAZ, SHMT2, ATF4, MTA3, RPS20, MAGED1, CAMK2D, TUBA4A, PDXK, ARAF, NDST2, RXRB, FABP3, STX7, MEF2C, PPIL2, ATP6V1H, HSPA5, ACLY, QDPR, CDKN1A, THBS1, PPA1, RPL14, LDHB, FOXO1, GADD45A, IDH3A, ADSL, ACYP1, SOD2, APH1A, YWHAH, EEA1, VCAM1, CACNG1, VCL, NDUFB9, HSP90AB1, SEPHS2, ABCB6, CCDC6, SSB, PSMB5, TGM2, HPRT1, GANAB, ATP1A1, GLUL, PSMC5, UCHL1, F3, ATP1A2, ARPC5L, CFL2, THBS3, ATP5F1A, GPX1, RPN1, COQ5, PPM1A, VPS37A, KEAP1, CALM1, JAK1, PPP2CA, FMO1, DLST, HSP90AA1, PPP1CA, CFB, TNC

Column: pone.0019774.s021.xls-LT8_vs_LT7-up_regulation-pig_Gene_symbol
Caption: All pathways of DE genes were summarized in **Table S9**  Signaling pathways of DE genes. (XLS)  Click here for additional data file
Genes (35): SREBF1, CA3, GPI, EGF, CFL2, CACNA2D1, APP, PPP3CA, RAMP1, PSMA6, ADAM10, OXCT1, KEAP1, FASN, CKM, PDE4A, RXRG, DLD, CAMK2D, PFKM, CAV1, CD47, ADSS1, PGK1, AMPD1, PGAM2, SMAD4, GOT2, RDX, PKM, RPS20, ADSL, PPP1R3C, MYL11, ATF4

Column: pone.0019774.s021.xls-LT8_vs_LT7-up_regulation-human_Gene
Caption: All pathways of DE genes were summarized in **Table S9**  Signaling pathways of DE genes. (XLS)  Click here for additional data file
Genes (48): RAMP1, CA3, EGF, SPRY2, GLO1, ATF4, PGAM2, MYL11, AMPD1, CCNG1, PSMA6, PDE4A, RXRG, IDE, CAMK2D, OXCT1, PKM, PPP3CA, GOT2, SGPP1, VEGFD, ATP1A2, PFKM, WWP1, SREBF1, APP, RPS20, CAV1, DLD, PPA1, ADAM10, GPD1, SMAD4, CFL2, ADSS1, CD47, PGK1, PPM1A, CKM, ARG2, CALM1, CACNA2D1, FASN, PPP1R3C, RDX, ADSL, KEAP1, GPI

Column: pone.0019774.s021.xls-LT8_vs_LT7-down_regulation-pig_Gene_symbol
Caption: All pathways of DE genes were summarized in **Table S9**  Signaling pathways of DE genes. (XLS)  Click here for additional data file
Genes (43): ENO3, EPHX1, CAT, ATP5F1A, HSP90B1, MYH7, ECI2, UGP2, DDOST, GPX4, ACADL, RPSA, ECH1, ACO2, ANGPTL4, ADIPOR2, PLA2G7, NME2, AKR1B1, HADHA, FCGR3B, RPS20, SUCLG1, ACADS, RYR1, RPS29, MAGED1, PPP1CB, TPM3, PLN, GADD45A, ACADM, TPM2, COX7C, LDHB, MCEE, PSME2, FABP3, ARPC1B, CKMT2, MAPK12, RPL14, DCN

Column: pone.0019774.s021.xls-LT8_vs_LT7-down_regulation-human_Gene
Caption: All pathways of DE genes were summarized in **Table S9**  Signaling pathways of DE genes. (XLS)  Click here for additional data file
Genes (73): RAP1A, MAGED1, UGP2, ATP5F1B, GMPR2, DHDH, DDOST, ACADS, ECH1, CA14, TPM2, ELOC, FABP3, GADD45G, ATP5PO, PSME2, ANGPTL4, PLA2G7, CETN2, ATP5F1A, CKMT2, STX7, COX17, FCGR3B, EPHX1, ACTN2, ECI2, ACO2, IDH3A, COX7C, HSP90B1, NDUFV2, CAT, NME1-NME2, AKR1B1, PLN, RPSA, COQ5, ACACB, VPS28, RYR1, ATP6V1G1, NTN1, MYH7, ARPC3, ADIPOR2, ENO3, NDUFB9, GADD45A, CASP7, IRF9, PPP1CB, DCN, TPM3, ATP6V1E1, ACADM, LDHB, ARHGEF11, NDUFB6, PPARGC1A, SUCLG1, RPL14, HADHA, RAD23B, GOT1, RPS20, ACADL, PSMB5, PSMB4, ARPC1B, GPX4, HADH, DDIT4

Column: pone.0019774.s021.xls-LT10_vs_LT9-up_regulation-pig_Gene_symbol
Caption: All pathways of DE genes were summarized in **Table S9**  Signaling pathways of DE genes. (XLS)  Click here for additional data file
Genes (29): MYH2, CKM, CCL2, C3, APOE, HSP90AB1, TPM2, RPN1, RPS20, TNC, FCGR3B, GPX1, SOD2, CDH5, MYH7, C1QA, ADSS1, CAV1, ACLY, DCN, ACADL, TPM3, LDHB, UCHL1, CD9, GADD45A, FOS, PLAU, CKMT2

Column: pone.0019774.s021.xls-LT10_vs_LT9-up_regulation-human_Gene
Caption: All pathways of DE genes were summarized in **Table S9**  Signaling pathways of DE genes. (XLS)  Click here for additional data file
Genes (39): RPS20, C3, NDUFS2, UCHL1, FCGR3B, STX7, CKM, ACADL, CCL2, CD9, SORBS1, CDH5, RPN1, C1QA, PGM3, NDUFV2, SOD2, ADSS1, ETS2, DCN, FOLR1, PLAU, SPRY2, HLA-DRA, LDHB, TPM2, UAP1, GPX1, FOS, HSP90AB1, GADD45A, CKMT2, TPM3, TNC, APOE, MYH7, ACLY, MYH2, CAV1

Column: pone.0019774.s021.xls-LT10_vs_LT9-down_regulation-pig_Gene_symbol
Caption: All pathways of DE genes were summarized in **Table S9**  Signaling pathways of DE genes. (XLS)  Click here for additional data file
Genes (16): PRKAA2, PKM, PGK1, RYR1, EGF, ENO3, CACNG1, FUT1, PFKM, SUCLG1, AMPD1, PGAM2, MYL11, GPI, RPLP1, MAPK12

Column: pone.0019774.s021.xls-LT10_vs_LT9-down_regulation-human_Gene
Caption: All pathways of DE genes were summarized in **Table S9**  Signaling pathways of DE genes. (XLS)  Click here for additional data file
Genes (22): PKM, WWP1, PRKAA2, RYR1, NDUFB6, GLO1, MYL11, CCNG1, ENO3, FUT1, PGAM2, GPD1, CACNG1, SUCLG1, AMPD1, POLR1D, EGF, MAN2A2, GPI, PGK1, PFKM, ARG2

Column: pone.0019774.s021.xls-LR_vs_LT_up-regulated_prenatal-pig_Gene_symbol
Caption: All pathways of DE genes were summarized in **Table S9**  Signaling pathways of DE genes. (XLS)  Click here for additional data file
Genes (25): HSD3B1, PLCD4, RPLP1, CD14, H2AZ1, POMC, ATP2A2, PEMT, PTH1R, RPS20, SCD, RPL35, PSMD4, RPL22, UBE2L3, NME2, SQLE, TCF7L2, PSMB7, RAMP2, TPM3, ECI2, COX7C, TPM2, EIF4E2

Column: pone.0019774.s021.xls-LR_vs_LT_up-regulated_prenatal-human_Gene
Caption: All pathways of DE genes were summarized in **Table S9**  Signaling pathways of DE genes. (XLS)  Click here for additional data file
Genes (44): IFNGR1, GGH, NDUFV2, UBE2L3, SCD, HSD3B2, SQLE, TPM3, ARHGEF11, MTHFS, PPOX, PSMD4, RPL22, GADD45G, CA9, PLCD4, TPM2, ACYP1, RPS20, RAMP2, GMPR2, ECI2, POMC, PMVK, RPL35, H2AZ1, PEMT, TCF7L2, CHST14, COX7C, EIF4E2, PTH1R, PIGU, ATP2A2, COQ6, NME1-NME2, RAD23B, LTA4H, AARS2, ATP6V1G1, RPLP0, CD14, PSMB7, SHISA5

Column: pone.0019774.s021.xls-LR_vs_LT_downregulated_prenatal-pig_Gene_symbol
Caption: All pathways of DE genes were summarized in **Table S9**  Signaling pathways of DE genes. (XLS)  Click here for additional data file
Genes (83): IDH3B, EFNA1, RELA, ID2, PPP3CA, MET, SMAD4, NPC1, CALCRL, GPI, CRK, RPN2, FH, PDE3A, PIK3C3, MSN, IFNAR1, ATP2A2, PYGL, HMGB1, PDE4A, GUCY1A1, APP, CAPN2, HSPA5, CS, DPYD, HIF1A, MTR, NR3C1, IL13RA1, ADIPOQ, GOT2, CLTC, DLST, IL6ST, TBK1, NFKB1, TRAF6, C1QA, SLC11A2, ARPC2, HK2, TGFBR1, CD81, VCL, ITGB1, HSD11B1, ATF4, HADHA, STAT1, MAPK8, RDX, SERPING1, GLUL, CACNA2D1, AP3B1, OGT, TRPC1, DLD, CD47, FABP3, HMOX1, GANAB, CXCL12, OXCT1, THOP1, HYAL2, TFRC, SGMS1, LRRK2, ATP6V1A, MAP3K7, ICAM1, APPL1, ADSS2, IGFBP3, PAFAH1B1, ADAM10, PRKG1, GUCY1B1, KCNMA1, STAT2

Column: pone.0019774.s021.xls-LR_vs_LT_downregulated_prenatal-human_Gene
Caption: All pathways of DE genes were summarized in **Table S9**  Signaling pathways of DE genes. (XLS)  Click here for additional data file
Genes (135): LYN, HSD11B1, AGA, CFH, APH1A, C1QA, SERPING1, SGPP1, KCNMA1, STAT2, IDE, EXT1, CRK, MSN, CAB39, ATF4, IFNAR1, GUCY1B1, GCNT1, PRKG1, SEMA6D, CS, GUCY1A1, AP3B1, PRUNE1, PPP3CA, GANAB, ADSS2, AP1B1, OXCT1, IDH3B, RPS6KA5, MET, SGMS1, SMAD4, MAPK8, EEA1, HSP90AA1, LRRK2, CACNA2D1, PISD, NOTCH2, TGFBR1, PLCB4, F3, DPYD, THOP1, ATF6, ADAM10, HSPA5, GPI, BMPR1A, L2HGDH, NFKB1, GRIA3, PDE4A, HYAL2, ID2, MAN1A1, HIF1A, NPC1, UGCG, PI4KA, VEGFD, CD81, TRAF6, AP4S1, RPN2, WARS2, UBE2W, GNAS, DDHD1, RAB4A, HMOX1, DLG1, PLCE1, CXCL12, ATP6V1A, ORC4, TAF2, CLTC, ATP2A2, HADH, RFC5, TFRC, ITGB1, M6PR, VDAC3, ANAPC7, STAT1, NR3C1, PAFAH1B1, GOT2, DLD, TBK1, RCOR1, HMGB1, UPRT, PIK3C3, FZD6, ADIPOQ, TJP1, DLST, ICAM1, CAPN2, EFNA1, HK2, PDE3A, RBL1, RELA, CD47, ARPC2, SLC11A2, FABP3, VCL, MAP3K7, MTAP, PTDSS1, GPAM, STAM2, MTR, STX7, HADHA, PIGN, IL6ST, PYGL, IL13RA1, GLUL, APP, RDX, OGT, CALCRL, LAMP2, APPL1, ITGA6

Column: pone.0019774.s021.xls-LR_vs_LT_down_postnatal-human_Gene
Caption: All pathways of DE genes were summarized in **Table S9**  Signaling pathways of DE genes. (XLS)  Click here for additional data file
Genes (6): OXCT1, OGT, ALDH6A1, INPP5A, TFRC, MAP3K20

Column: pone.0019774.s021.xls-LR_vs_LT_upregulated_ten_stages-human_Gene
Caption: All pathways of DE genes were summarized in **Table S9**  Signaling pathways of DE genes. (XLS)  Click here for additional data file
Genes (7): LTA4H, RPL35, ECI2, MTHFS, PMVK, RAD23B, RPLP0

Column: pone.0019774.s021.xls-LR_vs_LT_down_ten_stages-pig_Gene_symbol
Caption: All pathways of DE genes were summarized in **Table S9**  Signaling pathways of DE genes. (XLS)  Click here for additional data file
Genes (18): EFNA1, P4HA1, CACNA2D1, OXCT1, NFKB1, STAT1, RPN2, TFRC, CAPN2, ICAM1, BMAL1, PPP3CA, IGFBP3, DPYD, HSD11B1, DLD, HK2, ATP6V1A

Column: pone.0019774.s021.xls-LR_vs_LT_down_ten_stages-human_Gene
Caption: All pathways of DE genes were summarized in **Table S9**  Signaling pathways of DE genes. (XLS)  Click here for additional data file
Genes (28): UPRT, M6PR, STX7, P4HA1, CACNA2D1, BMAL1, DPYD, ALDH6A1, DLD, WARS2, SGPP1, MAP3K20, HK2, TFRC, CAPN2, STAT1, FZD6, ATP6V1A, PPP3CA, OXCT1, ICAM1, PRUNE1, PPM1A, CAB39, NFKB1, HSD11B1, RPN2, PIGN
